Source: Rummagene, which extracts columns of genes from supplementary tables. Genes are given as human symbols even where the study used another organism, and not in the table's order.

Genes (39): PRSS2 CDX2 LGR5 NEUROD1 SERPINA1 TBX3 GUSB TAT LYZ FAH MAFB SST KRT19 UCN3 MMP7 FABP1 TBP AFP LDHA CHGA MUC2 PRSS1 CYP3A4 ISL1 PDX1 MAFA NR5A2 ASCL2 GCK AMY2B FABP2 HNF4A SLC16A1 ALDH1A1 SOX2 ONECUT1 GCG INS CEBPA
Column: nihms-1548773.nxml--Gene_name
Caption: TBPGUSBINSCHGANEUROD1SSTGCGPDX1NKX2–2NKX6–1ISL1GCKMAFBAFPPRSS1CDX2SOX2KRT19SERPINA1FAHHNF4ACEBPACYP3A4FABP1LGR5ASCL2FABP2MUC2MMP7LYZPRSS2AMY2BNR5A2ALDH1TATTBX3HNF6LDHASLC16A1MAFAUCN3

Paper: PMC7274216
